Paper: PMC3433707
Source: Rummagene, which extracts columns of genes from supplementary tables. Genes are given as human symbols even where the study used another organism, and not in the table's order.

Column: NIHMS49475-supplement-1.pdf-10-Unnamed_0
Caption: the proliferation of SV40-transformed human MRC5 fibroblasts (Fig. 1b) and various cancer cell lines (**Supplementary Results**)
Genes (15): MYC, SREBF1, RHOC, VAV2, CRTC1, RET, FAIM2, SRC, GLI2, WNT3, MAP2K3, SPI1, RAB31, WNT7A, TOM1L2

Column: NIHMS49475-supplement-1.pdf-10-Unnamed_1
Caption: the proliferation of SV40-transformed human MRC5 fibroblasts (Fig. 1b) and various cancer cell lines (**Supplementary Results**)
Genes (10): AHRR, KAT5, LLGL1, NOTCH1, DKK3, CST6, SAPCD2, RASSF4, SEPTIN9, CDH4
